Paper: PMC5353945 (part 2 of 2)
Source: Rummagene, which extracts columns of genes from supplementary tables. Genes are given as human symbols even where the study used another organism, and not in the table's order.

Column: 40478_2017_424_MOESM2_ESM.xlsx-Table_S1-Unnamed_48
Genes (40): AKAP8L ANKUB1 ATP13A5 BCL2L1 BGN CCDC70 CELSR2 CLEC2D DNAJC2 EIF4EBP2 EMSY FCMR FKBP8 GDAP1L1 GIPC2 HIBADH HMCN2 HSPB2 IQCF1 MCRS1 MED28 MMRN1 MTBP MTNAP1 NUBP1 PAFAH1B1 PREP PTBP3 SPACA6 SSH1 SSUH2 STON2 TBC1D7 TRIM15 TSEN15 TTL ZNF224 ZNF696 ZNF740 ZNF805

Column: 40478_2017_424_MOESM2_ESM.xlsx-Table_S1-Unnamed_49
Genes (33): ABHD17B ADAP2 ANPEP ATP6V0A2 BAIAP2L2 BMP1 CDKL3 EFCAB6 FLG FLYWCH2 GPER1 INF2 KREMEN1 KSR1 LBX1 MAML3 MCMDC2 MGLL MRGPRX2 MUC4 MYL6 OTUD4 PATZ1 PIGM PLIN5 PRLR RECQL5 SAMD9 STARD13 TRPV5 U2SURP UBE2I UST

Column: 40478_2017_424_MOESM2_ESM.xlsx-Table_S1-Unnamed_50
Genes (30): CCDC198 CCHCR1 CCM2L CEACAM4 CEP63 DCAF7 DELE1 EIF5B GPRIN1 JPH2 ME3 PACS2 PANX2 PDE4DIP POLB POLD1 RAD18 RASSF10 RS1 SCAI SHOC1 SLC39A3 SLC6A20 SNCAIP STPG2 TMEM106B WDFY4 ZC3H12B ZNF215 ZNF235

Column: 40478_2017_424_MOESM2_ESM.xlsx-Table_S1-Unnamed_51
Genes (38): ACSM1 AKAP6 ARIH2 CCDC148 CRTAM DNAH5 ELAC2 FPGT GAS1 GATA2 GUCY1A1 H2AC25 ICAM1 ITPRIPL1 JADE1 MRTO4 MYOZ2 NAIP PHF2 PMPCB POPDC1 PTMS RAB7A RGS16 RPS6KA4 SAMD8 SCAF11 SCARF2 SLC12A9 SLC25A48 SLC9A2 SRRM2 TOP6BL TYW5 WBP11 WDR38 ZBTB38 ZFP37

Column: 40478_2017_424_MOESM2_ESM.xlsx-Table_S1-Unnamed_52
Genes (31): ACVR1C ANTXR1 BAIAP2L2 DLEC1 EXD3 FANCI FOXO1 FOXP2 GLIPR2 ICAM1 KAT6B LCA5 LMBRD2 MFNG MVK MYORG NAT16 NPR1 PLPP3 PRDM2 SCMH1 STOM SYNPO TFAP2B TM4SF1 TMEM50B TRAFD1 TSPAN4 WWC2 ZC3HAV1 ZKSCAN3

Column: 40478_2017_424_MOESM2_ESM.xlsx-Table_S1-Unnamed_53
Genes (40): ACER1 AGFG2 APOA2 ARHGEF7 ATAD2B C16orf46 CCDC8 CDC42EP2 COX10 EDDM3A EDNRA EYS H1-4 HNMT ITGAD LMO1 MEIOC MRPL41 MYL9 MYO3A NELL1 NIPAL3 NPAS3 NUP98 PASK PHF12 PLD5 PLEKHA2 PLK4 RAB30 SCML4 SFN SMARCA2 SPATA6L SUPT20H TBC1D31 TGFB1 TMEM125 VSX1 ZNF407

Column: 40478_2017_424_MOESM2_ESM.xlsx-Table_S1-Unnamed_54
Genes (31): ARHGAP44 ATF3 AVIL BBX BMPR1B CCR4 CHCHD5 CHRNG CREB3L4 EP300 ERCC6 ESD ETV6 FRMD4A GJB3 HABP2 HMGCLL1 INIP KCTD15 LILRB3 LPXN MAPKAPK3 MNT PDSS2 POM121 PRLR PSCA RBMS2 SLC4A4 SP110 STAT2

Column: 40478_2017_424_MOESM2_ESM.xlsx-Table_S1-Unnamed_55
Genes (36): ABCC6 AKAP10 ANKRD24 ANO3 BCL2L11 CD79B CEP41 CISD2 DBNDD1 DSCC1 EFHC2 EFR3B EGLN3 GLP1R IL1A INTS4 LETMD1 LIPF LRRC36 LTBP4 MARK1 MIA2 MMP16 MS4A7 NAT9 NAV2 NBDY NDUFAF1 PABIR2 RIOK3 TCF3 TM9SF3 TNFSF11 WARS2 ZNF414 ZNF850

Column: 40478_2017_424_MOESM2_ESM.xlsx-Table_S1-Unnamed_56
Genes (32): ADAMTS13 BOLL CHN2 DNAJC18 DUSP7 FBXO28 FBXO3 FCAR GNAQ GNAT1 GYPA HUWE1 IFT46 IRF3 KLHL5 LTV1 MBNL1 MLNR NEUROD2 PSME3IP1 RAB40B RASGRP2 RBM26 RCHY1 ROCK1 SMC1A SPATA7 SPDYE2 SSBP3 SYNJ2 SYTL5 TEX44

Column: 40478_2017_424_MOESM2_ESM.xlsx-Table_S1-Unnamed_57
Genes (29): A1CF AP3B2 BNC2 CCHCR1 CD109 CR1 CSNK2A1 DNAH10 DYNLT2 EFR3B FSCB GBGT1 GLB1L HACL2 KALRN KCNIP3 KRR1 MAPK13 MLH3 MYO3A MYOCD PKD1L1 PPARG SYNE2 TLR5 VASH1 VPS33A WRAP53 ZNRF2

Column: 40478_2017_424_MOESM2_ESM.xlsx-Table_S1-Unnamed_58
Genes (37): AFF4 AGRP ANKRD11 AQP3 ASB2 BRD9 BUB1 CCDC182 CLCA2 CNOT6 CRAMP1 CXXC1 FAM76A FASTKD4 FBXO32 G6PC3 MED1 MTHFSD MYL3 NAV1 NKAPD1 OLFM4 OXCT2 PDCD2 PPFIBP2 PRKAR2A PRMT7 RASGEF1B SCUBE3 SEMA5A SLC1A6 SLX4 SNX19 SSBP2 TMEM64 ZMYND11 ZYX

Column: 40478_2017_424_MOESM2_ESM.xlsx-Table_S1-Unnamed_59
Genes (33): BRWD1 CAPN9 CCL1 CD36 CDKN3 CEACAM3 CNGA3 CRIP2 DMAC2L EIF2AK2 FGF2 HACL2 ISM1 ITCH KCNS1 MAP4K2 MGLL MOSPD1 OBSCN PLEKHH3 POPDC2 RNF126 SLC9A3 SNRPB2 SOX11 SPMIP4 SPON1 STAT5B STPG4 UBXN6 ZBTB43 ZNF250 ZSCAN23

Column: 40478_2017_424_MOESM2_ESM.xlsx-Table_S1-Unnamed_60
Genes (37): ACAP3 ADGRA3 ARL6IP6 ARSK C3orf38 CDC14B DDX21 DHTKD1 DMAC1 DNAH6 ERLIN2 FBRS FUT6 JDP2 KRAS KRTAP4-7 LRRFIP1 MAF1 MAP4K4 MYLIP NEK1 NPVF PELO PIK3CB PIK3CD PSPH RASGEF1C RHOJ SASS6 SEMA6D SLC30A4 SPEN TNK2 TTF1 TTLL5 ZBTB37 ZMYM5

Column: 40478_2017_424_MOESM2_ESM.xlsx-Table_S1-Unnamed_61
Genes (31): BANK1 BCL7C BRD3 CC2D1B CYP19A1 CYP2A7 DDAH1 DNAJB13 EFCAB14 KLKB1 MAP3K19 MUC7 MYOZ3 NXF1 OR51B5 PDZD8 PLCD3 PLIN3 PPP1CA RIPK3 RPL18 SFI1 SLC6A16 SMCR8 SOS2 SRCIN1 SSR3 TUSC2 WAPL ZFP36L2 ZNF214

Column: 40478_2017_424_MOESM2_ESM.xlsx-Table_S1-Unnamed_62
Genes (32): ABHD4 BMP2K CARD14 DEPDC1 FAM43A FAP GADD45GIP1 GBP5 HMCN2 IFT172 ITM2C KDELR3 KLHL3 MCM3AP MFAP3L MRM2 NDUFS1 OCM2 PDE4D PRODH2 RNF187 RPS9 RSL1D1 SEMA3A SFPQ SLAMF7 SLC9B2 SPAG5 SWAP70 TTI2 XRCC4 ZC3H14

Column: 40478_2017_424_MOESM2_ESM.xlsx-Table_S1-Unnamed_63
Genes (32): AIG1 ARHGEF39 BRPF3 BRWD3 CASP8AP2 CDC6 CT55 CUZD1 CYLD DCAF7 DOK1 DTNA ERAP2 GALNT13 GFM1 IBSP LAMA4 MKI67 MNDA NEXN NUDT3 PEX13 PLAU POU4F3 RAB3IP SCAMP5 SCPEP1 SFXN5 SOWAHC TYMS WTIP ZNF626

Column: 40478_2017_424_MOESM2_ESM.xlsx-Table_S1-Unnamed_64
Genes (41): ABCF2 ACTN3 ALDH1L1 APOM CFAP44 CHRM3 COG3 DEPP1 EFCAB5 EHD4 FPR1 GALM HSDL2 KCTD12 LDLRAD4 LTBP2 MED20 MSTO1 MTO1 OTUD4 PDAP1 PDZK1IP1 PODN PRRX1 RAB11FIP3 RASD2 RCN3 RPS6KA2 SAMSN1 SETDB1 SFRP1 SLC2A12 SLC6A15 SOCS3 SP110 SPAST TNFRSF10D UCP2 XAB2 ZNF3 ZNF441

Column: 40478_2017_424_MOESM2_ESM.xlsx-Table_S1-Unnamed_65
Genes (33): ACVR2B ATG7 CD6 CFAP221 CHST9 COL8A1 CORO1B CRYGS CSNK1A1 CWF19L2 DAB1 DHODH EVC IFNE ITCH LRRC39 MTHFD2L MYL5 NABP2 NME3 NPR1 PATJ PELI2 PPARA RPUSD1 SLC6A16 SNX22 TFDP2 TRAF3IP2 TTLL11 UGT3A1 UNK ZNF300

Column: 40478_2017_424_MOESM2_ESM.xlsx-Table_S1-Unnamed_66
Genes (29): C2orf68 CDADC1 CPD CST6 EFCAB11 ETFRF1 GPAT4 IRF2BP2 KLC3 LDB3 LRIG1 LRRIQ1 LYRM2 MBTPS1 MMP28 MRPL52 MYH14 PAPSS2 PAQR9 PCDHB4 PCLAF PITPNC1 SAXO5 SRSF7 TAF1 TMEM221 TMEM252 TSPAN32 ZNF814

Column: 40478_2017_424_MOESM2_ESM.xlsx-Table_S1-Unnamed_67
Genes (26): AKT2 ANKRD44 ARSD ATP6V1C2 CNTLN FBXO22 GFM2 IL33R IPO5 KAT5 KIF6 KRT37 LOXL2 LRATD1 NLRC4 OBSL1 PRKAG3 RBM17 SH2D1B SNX24 STAC2 TBC1D32 TBX3 TGM6 TMEM270 ZNF678

Column: 40478_2017_424_MOESM2_ESM.xlsx-Table_S1-Unnamed_68
Genes (33): APC ATOH8 BCL2L10 CACTIN CCDC124 CCDC9 CDK6 CRTC1 CST3 EBF1 EPHX1 ESR1 FBLN2 FRAS1 GALK1 GIMAP1 H3C2 KSR2 MAP3K13 MCTP1 MYH15 NF1 PAFAH2 RBM7 SCAF4 SIM1 TAGLN TANK TFRC U2SURP UBE3A WHR1 ZP1

Column: 40478_2017_424_MOESM2_ESM.xlsx-Table_S1-Unnamed_69
Genes (31): CUL4A CYP11B1 DCN DLEC1 FGFR1 FLRT1 FUT9 GLS GPC2 HAPLN1 HDGF ID4 IFI44L INTS6L KRTAP5-8 LMO3 MKI67 MLLT10 MSRB3 PLPPR1 QSER1 RHEB RPS19 SHC4 SKI SLC29A2 SUMO4 TMEM267 TRPM3 TXLNA USP34

Column: 40478_2017_424_MOESM2_ESM.xlsx-Table_S1-Unnamed_70
Genes (25): ALG2 ARID1B CCRL2 CYP26B1 F2R FAAP20 GAPDH HNF4G ID4 LHFPL3 NAPEPLD NFATC2 PACC1 PADI3 PDLIM5 PELI1 PIP5K1A PSRC1 SLC6A4 SUFU SYNE2 TBX3 TNFSF14 WNK1 ZNF577

Column: 40478_2017_424_MOESM2_ESM.xlsx-Table_S1-Unnamed_71
Genes (26): ASPA CDH8 CNFN DAAM1 DTNA EMILIN3 FOXP2 GART GNG4 HES5 IFI35 METTL26 MIF4GD MRPL28 MRPS5 MTCL2 OGG1 PCDHB7 PSMB8 SERPINB12 SKIC3 SOX17 SPINK2 SRR TMEM67 TMPRSS3

Column: 40478_2017_424_MOESM2_ESM.xlsx-Table_S1-Unnamed_72
Genes (30): AKAP11 ANKMY1 ANXA10 AOAH BCL2L14 CD177 CDAN1 CEP350 CR1 DCAF7 EIF3B FAM135B FLACC1 FXYD3 HEATR6 MCHR1 PHF8 PRKCG RETREG1 SBNO1 SIDT2 SLAMF9 STX5 SYNRG TMEM273 TRIOBP TUT7 TXNL4B WDR91 ZNF439

Column: 40478_2017_424_MOESM2_ESM.xlsx-Table_S1-Unnamed_73
Genes (25): AASS ADAMTS17 ARL15 BMPR1A CADM1 CEBPA EPHX3 ERC1 FHAD1 FILIP1L GAS7 HHAT LAMA3 LLPH MCFD2 MDM4 OCIAD1 OSBPL11 PITHD1 PLXDC2 PPP4C RAB20 RPL35A SOBP SRPK2

Column: 40478_2017_424_MOESM2_ESM.xlsx-Table_S1-Unnamed_74
Genes (27): AHNAK APCDD1L ARPP21 BRF2 BTBD19 CCL26 GJA8 GLP1R GLYR1 GRM5 KLC1 NKX6-3 NUDT7 PRR22 RHOB RUFY3 SCARF2 SIK1 SLC25A41 SOX6 SP8 SRCAP TAS2R5 TCF7 THRSP TSPAN4 ZNF33B

Column: 40478_2017_424_MOESM2_ESM.xlsx-Table_S1-Unnamed_75
Genes (29): AADACL2 ADGRG6 AK1 C2orf92 CACNG5 CERS3 CLYBL CXCR6 EVL GCC2 GPATCH4 H2AJ IQCH MAP1A MED13L MTMR1 MYCL NAGA RHOBTB3 RTEL1 RXFP1 SDC2 SZT2 TM4SF18 VWDE XPNPEP3 ZMYND11 ZNF416 ZNF483

Column: 40478_2017_424_MOESM2_ESM.xlsx-Table_S1-Unnamed_76
Genes (25): ANGPT2 BAD CFTR GPR180 IFT56 KIAA2013 MCOLN3 MEI1 MOB3A PAGE5 PAK5 PKD2L2 PKNOX2 PLEKHG6 POLE POU2F1 PYROXD2 SOX7 SV2C SZRD1 TMPRSS11B TOB2 USP40 WDR37 ZNF713

Column: 40478_2017_424_MOESM2_ESM.xlsx-Table_S1-Unnamed_77
Genes (30): ACTR8 ADAMTS6 ANXA11 ARSB BNIP1 BST1 CGREF1 CLIC4 ECSCR ELN ELOVL5 EYA4 FILIP1 FNDC3B GFRA2 H4C9 HRCT1 MED25 NCAPD2 NDUFC1 PKP2 SEC63 SNRK SOCS2 TAF1C TRIM11 TRMT5 USP18 ZNF207 ZNF22

Column: 40478_2017_424_MOESM2_ESM.xlsx-Table_S1-Unnamed_78
Genes (25): ACOX1 ANAPC10 APIP ATG10 C3orf38 CENPF CEP295 CLIC5 COPZ2 DNAJC12 DPM2 ERAP2 GUCY1A2 HBP1 HIPK1 ISYNA1 KLF12 LRRN4 NRXN1 PKD1L2 ROBO4 THSD4 TM2D1 ZFP41 ZNF141

Column: 40478_2017_424_MOESM2_ESM.xlsx-Table_S1-Unnamed_79
Genes (29): CAVIN1 CDK14 CELF4 CLEC1A COL23A1 DMAC2 DNASE1L2 ERI2 HOMER2 IL1B MLANA MMP8 NCBP1 NUP50 OTULINL PABIR1 PABPN1 POLA1 REC8 SLC22A5 SLC35D1 SOAT1 SPATA33 TDP1 TRA2A TRIM8 WDR26 ZNF224 ZNF813

Column: 40478_2017_424_MOESM2_ESM.xlsx-Table_S1-Unnamed_80
Genes (28): ALOX5AP ASPN BOLA2 C6orf89 CHRAC1 CRYM CYP1B1 ELF5 GALNS GTF2A2 IGSF9B KANK2 LPAR2 MPO MX2 PDE6H POFUT1 PSTK PTPRD RHEBL1 SMAD5 SOSTDC1 SP110 SYK TMEM61 TRIQK TSHZ2 ZAN

Column: 40478_2017_424_MOESM2_ESM.xlsx-Table_S1-Unnamed_81
Genes (21): APPBP2 ARHGEF25 ASTN2 BSG CCL2 E2F3 EMC1 GJC1 GPR17 GRB7 LOC389831 MECOM MIMS2 MT-ND6 MTERF4 PANX3 PLEKHM3 RPS11 SPART TMEFF2 TRAPPC10

Column: 40478_2017_424_MOESM2_ESM.xlsx-Table_S1-Unnamed_82
Genes (25): ALDOB B3GNT5 CCDC85C CCSER1 CPXM2 CTTN DLG1 FIMP1 GINS1 IGFBP5 LHX2 LRRFIP2 NAA25 OVOL1 PROX1 PSMA3 PTPN2 RDX SMIM12 SORD VASH1 YME1L1 ZNF606 ZNF618 ZXDC

Column: 40478_2017_424_MOESM2_ESM.xlsx-Table_S1-Unnamed_83
Genes (182): ACHE ADAM23 AHNAK2 AKAP12 AMHR2 ANXA2 ANXA4 ARHGAP36 ARHGDIG ARL16 ASPHD1 ATP2B3 CABP1 CACFD1 CACNA2D3 CALCA CALCB CALN1 CARTPT CBLN1 CBLN2 CCDC184 CCDC28A CCDC92 CCL19 CD24 CD55 CDA CDH22 CDHR1 CEND1 CHAC1 CHGA CHODL CLVS2 CNTNAP4 COPS9 CPNE6 CST6 CTXN2 CYB561 DFFA DISP2 DMTN DPCD ECEL1 EGFL7 EIF5A2 EMB ENTPD3 ESRRG ESYT1 FABP3 FAIM2 FGF18 FGF9 FKBP1B FXYD7 GABRA5 GALNT9 GJD2 GLS2 GNA14 GNG13 GPR22 GPX3 HABP4 HAPLN4 HCN1 HEBP2 HECW1 HOXA5 HOXA9 HOXB5 HOXC10 HOXC5 HOXC8 HOXD8 HSPB1 HSPB8 IRAG1 IRX3 ISL1 KAZALD1 KCNG4 KCNH2 KCNIP4 KCNJ14 KCNK3 KCTD8 KRT222 L1CAM LANCL3 LDOC1 LGALS1 LGI2 LHFPL5 LIN7B LRRC49 LYNX1 LYPD6B LYSMD4 MAGI1 MAPK12 MAPK8IP2 MAST1 MEDAG MGST3 MMP9 MYPN NCOA7 NEFH NEFM NELL1 NELL2 NEXN NOL3 NPR3 NRIP3 NTNG1 PATJ PCP4L1 PEX5L PIP5KL1 PLCH1 PLEKHD1 PODXL2 POLR3G POPDC3 PRPH PRSS12 RAB37 RBMS3 RELL2 RESP18 RET RGS11 RHOV RIMKLA RPH3A RPRML RSPO2 S100A10 SCN1A SCN4B SEMA3A SGPP2 SH3BGR SHH SLC17A6 SLC18A3 SLC19A2 SLC29A4 SLC35D3 SLC35F3 SLC6A15 SLC7A14 SLIT2 SLITRK4 SLN SNCG SPOCK1 SPP1 SRXN1 STBD1 STMN2 SUSD2 SYNDIG1 SYNGR3 TDRP TESC TMSB10 TMTC4 TPD52L1 TRHR TTL UTS2 VAMP1 VAT1L VWC2L WNK4 YKT6

Column: 40478_2017_424_MOESM2_ESM.xlsx-Table_S2-Unnamed_2
Genes (1114): A4GALT AAMDC ABCA2 ABCA9 ABCB11 ABCC6 ABHD18 ABHD5 ABI3BP ABTB1 ACMSD ACOX2 ACP1 ADAMDEC1 ADAMTS7 ADAMTS9 ADARB2 ADD2 ADGRA2 ADGRL2 ADNP2 ADSS1 AFF4 AGK AGO3 AGPAT3 AGR3 AHCTF1 AICDA AIF1L AIG1 AIP AK2 AKAP10 AKAP12 AKAP13 AKAP6 AKAP8L AKIRIN2 AKR1B10 AKT2 AKT3 ALAS2 ALDH1A2 ALDH3B2 ALG14 ALOX5 AMFR AMMECR1 AMOTL1 ANAPC10 ANAPC5 ANKRA2 ANKRD13A ANKRD13B ANKRD34C ANKRD37 AP1G2 AP2A1 AP4B1 APH1B APOB APOC1 APOE APOH APOL2 APPL1 AQP10 ARF4 ARFGAP2 ARG2 ARHGAP1 ARHGAP20 ARHGAP44 ARID3A ARIH1 ARL6IP6 ARMC10 ARSB ASXL3 ATAD2 ATF7IP2 ATG12 ATG16L1 ATMIN ATP11B ATP13A4 ATP13A5 ATP1A4 ATP5MC2 ATP5MK ATP6V0E1 ATXN7 AVPR2 B3GALT4 B4GALT1 B4GALT7 B4GAT1 B9D2 BAD BBX BCL9 BCL9L BCR BEND4 BEND6 BHLHE41 BICD2 BICDL1 BIVM BLTP1 BMPR1B BOLA1 BOLA3 BRCC3 BRD4 BRMS1L BTNL2 C1RL C2orf92 C9 CA14 CACNA1A CACNB2 CACTIN CALCOCO1 CALR CAMK1D CAPS2 CARD10 CARD11 CARD14 CARNMT1 CASK CASKIN2 CASP4 CASP8AP2 CBFA2T2 CBLN2 CBS CBY2 CCDC117 CCDC149 CCDC171 CCM2L CCNC CCNF CCNL2 CCSAP CD27 CD47 CD79A CD79B CD86 CDAN1 CDC14A CDC42BPA CDC42BPG CDC7 CDCA3 CDH1 CDH19 CDH24 CDK19 CDKN1C CDKN2AIP CDKN3 CDR2L CEACAM7 CELF2 CENPI CEP41 CEP76 CERS6 CFAP126 CFAP157 CFAP65 CFHR4 CFL1 CFL2 CHAF1B CHAMP1 CHCHD5 CHCHD7 CHD1L CHFR CHI3L2 CHKA CHMP1B CHN1 CHRNA3 CHRNA4 CISD2 CKAP2 CLEC14A CLEC2D CLEC7A CLGN CLP1 CMTM3 CMTM6 CNR1 CNRIP1 CNTLN CNTNAP2 CNTROB COL28A1 COPA COX20 CPD CPM CPNE8 CPNE9 CREG2 CRELD1 CRLF2 CRYGS CRYM CSPP1 CSRP3 CSTF3 CTBS CTNNB1 CTSE CTSS CTTN CTXND1 CUX1 CXCL2 CXCL6 CXCR4 CYB561 CYLD CYP2C8 CYP3A43 CYP4V2 CYYR1 DBNDD1 DCAF10 DCAF8 DCDC2B DCLK1 DCP2 DCTD DCTPP1 DCX DDX28 DDX31 DDX3X DDX56 DENND1B DERL3 DESI2 DGKH DHCR7 DHRS7C DHX15 DLC1 DLGAP4 DMP1 DNA2 DNAH12 DNAH17 DNAJB12 DNAJB6 DNAJC15 DNAJC27 DOCK5 DR1 DRAXIN DRC3 DRG2 DSEL DTL DTNA DTWD1 DUSP22 DYNC1H1 DYNLRB2 DYRK1B E2F2 ECE1 ECSCR EDA EDRF1 EFNB2 EFR3B EGLN3 EHBP1L1 EHF EIF2AK2 EIF2B4 EIF4EBP1 ELOVL6 EMC8 EMSY ENC1 ENO3 ENPP3 ENPP7 EP300 EPG5 ERBB3 ERC1 ERLN ERO1A ESD ESPN ETNK1 ETV1 EVPL EZH1 FAM219B FAM228B FAM53A FASTKD1 FBLN7 FBXO3 FBXO36 FBXO6 FBXO9 FBXW2 FES FGA FGFR1OP2 FGFR4 FGFRL1 FGR FHL3 FIGN FKBP1A FKBP5 FKRP FLG2 FNDC3B FOSL2 FOXA2 FOXF1 FOXK2 FOXP2 FRAS1 FST FYRD1 FZD3 FZD7 G2E3 GAB1 GABRB1 GADD45GIP1 GALNS GALNT15 GAMT GAN GARNL3 GATAD2B GCLM GDF15 GDPD5 GEMIN4 GFER GFM2 GHRHR GIPC3 GJB3 GLYCTK GNAI3 GNG8 GOLGA8N GON4L GOSR1 GPALPP1 GPM6A GPR17 GPR180 GPR26 GPR68 GPRC5A GPRC5B GPX7 GRB14 GRHL1 GRHL3 GRIA4 GRIN1 GRIN2B GRK3 GRPR GSPT1 GSTM3 GTPBP8 GUK1 GUSB GXYLT2 GYG2 H1-7 HABP2 HACD3 HBEGF HBS1L HDAC10 HEATR1 HECTD2 HERC1 HERPUD2 HES5 HFE HIVEP1 HIVEP2 HLA-DQB1 HLA-E HLA-G HMG20B HMGXB4 HOMER3 HOOK1 HOOK3 HOXD10 HPCA HPS6 HPX HRH3 HS3ST3B1 HSD17B10 HSD17B12 HSDL2 HSPA6 HYDIN ICOSLG ID1 ID4 IDH2 IDS IER3IP1 IFNA4 IGF2BP2 IGHMBP2 IKZF2 IKZF4 IL15 IL1A IL27RA IL33R INO80D INPP4A INPP5J INTS4 INTS6 IPO5 IQCF2 IQSEC2 IRAK1BP1 IRS1 ITGA7 ITGA9 ITPRIP JAK2 JPH2 KALRN KAT6B KBTBD3 KCMF1 KCNIP3 KCNIP4 KCNK1 KCNQ1 KCNV1 KCTD1 KCTD11 KCTD5 KIF13A KIF20B KIF6 KIF7 KIF9 KIR2DL4 KIR2DS2 KLC4 KLF9 KLHDC3 KLHL18 KLHL22 KLHL6 KLK3 KLK5 KPNA4 KRI1 KXD1 KY L2HGDH LAPTM5 LARGE1 LASP1NB LATS1 LAYN LCK LDLR LEMD2 LEPROTL1 LGALS8 LGR4 LHFPL1 LIG3 LILRA2 LILRB2 LILRB3 LIPF LIPT1 LITAF LLPH LMBRD2 LOXL2 LPAR5 LPXN LRATD1 LRCH4 LRFN5 LRP2 LRRC10B LRRC23 LST1 LTBP2 LTBP4 LUC7L LY86 LYRM2 LYST MAFK MAGEA1 MAGEB2 MAGI1 MAGOHB MAGT1 MAP2K1 MAP3K7 MAP6D1 MAPK10 MAPK12 MAPKAPK3 MAPT MARK1 MASP2 MAVS MBD2 MCCC2 MCL1 MCM3 MEAK7 MED13 MED25 MESD MESP1 MFAP3 MFAP5 MFSD11 MFSD6L MGA MGAT4A MGAT5B MIA2 MIB1 MID1IP1 MIGA1 MIMS2 MKI67 MKLN1 MLLT10 MLYCD MMAA MMGT1 MMRN1 MNMIP1 MPC2 MPI MREG MROH2A MRPL19 MRPL30 MRPL51 MRTFA MS4A4A MSH6 MSTO1 MTBP MTFP1 MTFR1 MTHFSD MTO1 MTRF1 MUC5AC MVB12B MVP MYB MYBPC3 MYO10 MYO16 MYO1B MYO7B MYOZ3 N4BP2 NADK2 NAF1 NAV2 NBN NCALD NCR3 NDUFAF6 NDUFC1 NEDD4L NEMP2 NFAM1 NFATC1 NFIX NFRKB NKPD1 NKX2-5 NLGN1 NLRC4 NLRP1 NLRP7 NME3 NMNAT1 NMRK1 NMT1 NOL7 NOX5 NPAS2 NPFF NPRL3 NPTX1 NR4A1 NR5A2 NRP2 NSD1 NT5C3A NUB1 NUDCD2 NUP133 OAS2 OBP2A OBP2B OCIAD1 ODF4 OGFR OIT3 OLAH OLFM3 OLR1 OMA1 OPCML OPN3 OR2J2 OR5P2 OR5V1 ORC6 OTOP2 P2RX2 P4HA3 PABIR1 PABIR2 PADI4 PAK1 PAK5 PARP14 PARPBP PATE1 PAXBP1 PAXIP1 PCBP2 PCDHA5 PCDHB16 PCNX2 PDAP1 PDCD10 PDCD2 PDCL2 PDE12 PDE1C PDE3B PDE6D PDGFRA PDHA1 PDP2 PDPK1 PDPN PDXDC1 PDZD11 PECAM1 PEX13 PEX14 PFKFB2 PGAP2 PGK1 PGLYRP4 PGM5 PGRMC1 PGRMC2 PHACTR4 PHF2 PHF21A PIEZO1 PIK3R4 PIK3R5 PIP4K2B PIWIL4 PKD2L2 PKIB PLAC8 PLCE1 PLCG1 PLCG2 PLEKHA6 PLEKHG4 PLIN5 PLTP PM20D2 PMF1 PMP22 PNMA1 PODN POFUT1 POLB POLR1H POLR3C POM121 POU3F1 PPARGC1B PPHLN1 PPIL6 PPM1K PPP1CB PPP1R11 PPP1R12A PPP1R17 PPP1R9B PPP4R3A PRAME PRDM1 PRDM15 PRDM4 PRF1 PRICKLE1 PRKCSH PRKN PROSER3 PRPF39 PRRX2 PRSS37 PSCA PSEN2 PTAFR PTCRA PTGR3 PTP4A3 PTPN12 PTPN3 PXDN PXYLP1 PYHIN1 PYROXD2 RAB11FIP1 RAB11FIP3 RAB2A RAB32 RABEPK RAD51D RANBP1 RAPGEF4 RARG RASAL1 RASGRP2 RBFOX1 RBKS RBM47 RCC1 RCC1L RCN3 RDH10 REXO2 RFC3 RFC4 RFC5 RFX2 RGS1 RGS4 RGS5 RGSL1 RHBDL2 RHEBL1 RHNO1 RHOC RHOD RHOJ RIBC2 RIC3 RICTOR RIGI RIMKLB RIMS2 RIN3 RLF RNF138 RNF144A RNF148 RNF17 RNF187 RNF217 RNPC3 RNPS1 ROBO2 ROR2 RORA RPA1 RPAP3 RPE RPH3AL RPP14 RPS14 RPS6KB1 RRAS2 RRP8 RTCA S100A3 S100A6 SACK1A SAG SAMSN1 SAP18 SAPCD2 SBF1 SBNO2 SCAMP5 SCN2A SCN7A SDR16C5 SEC16B SELENOS SEMA6D SEPTIN7 SERPINA10 SERPINB11 SERPINE1 SETDB1 SEZ6L SF3B1 SFT2D3 SH2D1B SH2D2A SH3BP2 SH3GLB1 SHD SHH SHLD2 SHOX2 SHROOM3 SIAH1 SIGLEC6 SIGLEC7 SIPA1L2 SIRT4 SIT1 SIX2 SKA2 SLAMF1 SLC13A3 SLC17A6 SLC24A2 SLC25A27 SLC25A4 SLC25A45 SLC26A1 SLC26A8 SLC30A7 SLC38A9 SLC44A5 SLC4A5 SLC5A1 SLC68A1 SLC6A20 SLC7A2 SLC7A4 SLC8A2 SLC9D1 SLCO2B1 SLCO3A1 SLF2 SLFN13 SMCR8 SMG9 SMIM10L2A SMPD1 SMPD2 SMURF1 SNCAIP SNRK SNX25 SOX14 SOX4 SP140L SPATA6 SPCS3 SPECC1 SPG11 SPIN1 SPINK2 SPINK5 SPOCK3 SPPL2B SPTBN1 SRC SRGAP3 SRR SRSF1 SRSF7 SSTR2 SSUH2 ST3GAL1 STAG1 STAMBP STARD4 STAU2 STIM2 STK36 STMN3 STRIP2 STX1A SUB1 SUMO3 SUPT3H SYNPR SYNRG SYT1 SYT13 TACR2 TAF11 TAF8 TAF9B TARP TASOR2 TAX1BP1 TBC1D16 TBC1D25 TBC1D9B TBX10 TCEAL7 TCF3 TCF4 TCF7 TCF7L2 TCP11 TCP11L2 TEX13B TEX14 TEX26 TFAP4 TFCP2L1 TGM6 THAP6 THEMIS THOC6 THSD4 TIGD3 TIGIT TINCR TK2 TLCD3A TLE3 TLK1 TLNRD1 TLR7 TMC7 TMED4 TMED5 TMEM39A TMEM53 TMEM67 TMEM70 TMEM87B TMEM95 TMIGD2 TMOD3 TMPRSS3 TMPRSS6 TMTC1 TMTC3 TNFAIP3 TNFRSF10B TNFRSF19 TNFRSF4 TNFSF11 TNNI1 TNRC18 TNRC6C TNXB TOMM22 TOR1AIP1 TP53BP1 TPM1 TPM3 TPP1 TRABD2B TRAF7 TRAFD1 TRAPPC2L TRIM11 TRIM2 TRIM52 TRIP11 TRIP12 TRMT1L TSEN15 TSPAN11 TSPAN12 TSPAN9 TSR1 TTC16 TTC31 TTC39B TTC6 TTC7A TTK TTLL5 TXNL4B UBE2B UBE2I UBE2J2 UBE2O UBL4B UBQLN3 UBR4 UBTF UCP2 UGDH UGGT1 UGGT2 ULK4 UNC13D UNC5C UNC5CL UPF2 UPF3B UPK3A UROC1 USB1 USP1 USP48 USP51 USPL1 UTS2 VAC14 VAMP3 VAV2 VCAN VEZF1 VGLL1 VPS13D VRK3 VSIG10 WIPI1 XPO1 XYLT2 YME1L1 YWHAE YWHAH ZBTB1 ZBTB40 ZBTB7A ZC3H4 ZC3H7B ZCCHC10 ZCCHC2 ZDHHC11 ZDHHC2 ZDHHC21 ZFP1 ZFP28 ZFP36L2 ZFP90 ZKSCAN1 ZNF132 ZNF160 ZNF174 ZNF207 ZNF219 ZNF22 ZNF227 ZNF230 ZNF236 ZNF274 ZNF276 ZNF296 ZNF385B ZNF420 ZNF425 ZNF439 ZNF44 ZNF443 ZNF496 ZNF503 ZNF550 ZNF552 ZNF568 ZNF576 ZNF585A ZNF598 ZNF677 ZNF713 ZNF749 ZNF765 ZNF77 ZNF793 ZNF800 ZSCAN20 ZSCAN23 ZSCAN30

Column: 40478_2017_424_MOESM2_ESM.xlsx-Table_S3-Unnamed_2
Genes (707): AARS1 AASDHPPT ABCA8 ABCC4 ABCF3 ACBD5 ACKR3 ACOT1 ACOT2 ACOT9 ACTG1 ACTN1 ADA ADCY7 ADD1 ADGRE2 ADI1 ADO AGAP6 AGPAT3 AHCYL2 AIM2 AKAP17A AKAP9 ANAPC15 ANGPTL2 ANK1 ANKHD1 ANKRD28 ANKRD36 ANKRD36C ANKRD46 APBB2 APOL1 APOLD1 AQP9 ARFGAP1 ARHGAP11B ARHGAP5 ARHGEF17 ARHGEF9 ARL4C ARRB1 ASB3 ASCC1 ASNS ASPH ASXL1 ATAD2B ATL2 ATP5F1B ATP8B2 B4GALT4 B4GALT5 B4GALT6 BAG6 BCAR1 BCL2L13 BDP1 BHLHE22 BLK BMP8B BORCS8 BORCS8-MEF2B BPNT1 BTBD3 BTG2 C1orf21 CAMSAP2 CARD11 CARNMT1 CASK CASP8AP2 CCDC14 CCDC93 CCM2 CCNH CCNL1 CCNL2 CCNT2 CCNY CCR7 CCR8 CD244 CD28 CD300A CD4 CD82 CDC25B CDCA2 CDIN1 CDK11A CDK5RAP3 CEBPG CENPA CENPC CENPE CENPO CEP295 CEP43 CEP85 CETP CFAP20 CFAP263 CFAP418 CFP CHAC1 CHIC1 CHL1 CHMP7 CHP1 CHPF2 CHST2 CKAP4 CLEC17A CLINT1 CLK1 CLMN CMA1 CMAS COG3 COPG2 COPS7B COX4I1 COX7A2L CPAP CPEB4 CPXM1 CRAT CREBL2 CSKMT CSNK2A2 CSNK2B CTSW CXXC1 CXorf38 CYP7B1 DBNDD1 DCAF8 DDIT3 DENND4B DENND5B DENND6A DHX35 DHX8 DICER1 DIPK1A DLL4 DMKN DMTF1 DMXL2 DNAJC9 DOCK9 DOK1 DOK3 DPH6 DPP4 DPYD DPYSL2 DSC2 DSTN DTNBP1 DUSP7 DVL3 DXO EAF2 EBI3 EBP ECH1 ECHDC3 EHD4 EIF1AX EIF3G EIF4G1 EME1 EMID1 ENTPD4 ENTREP1 EOLA1 EPB41 EPS8 ERCC6L2 ERMARD ERP27 EWSR1 EXD2 EZH2 F13A1 FAM133B FAM13A FAM169A FAM171A1 FAM241A FAM53C FANCA FANCD2 FAR2 FBN1 FBXO11 FCER1G FDX1 FECH FFAR2 FGFR1 FIGNL1 FIRRM FIS1 FKBP11 FLOT2 FLT1 FLVCR2 FRY FTO FUNDC1 FUT4 GADD45G GALNT11 GALNT6 GAPDHS GAS2 GBGT1 GBP4 GBP5 GCH1 GCNT1 GDA GEMIN8 GGT1 GIGYF2 GIMAP5 GIPC3 GJC1 GK GLDC GMPPA GMPR GNAS GOLGA3 GOLGA4 GON4L GOT2 GPC4 GPC5 GPR183 GPR19 GPR52 GPSM2 GRHPR GSN GTPBP2 GUCY1A1 GUCY1B1 H1-1 HECA HEY1 HJURP HK1 HLA-DRB5 HLCS HMGN2 HNRNPU HROB HS3ST1 HS6ST1 HSD17B7 HSPG2 ICAM3 IFI30 IFT25 IGL IKZF1 IL1R1 IL6R IL7 INPP4A INTS8 IRAK3 ITGA1 ITGA5 ITGB2 ITGB3BP ITPKC ITSN1 JTB KALRN KAT2B KBTBD13 KCND2 KCNK5 KCNK6 KCNN1 KCTD7 KDM5C KDM6A KIF14 KIFC1 KL KLF12 KMT2E KNTC1 KRIT1 KRTAP17-1 LAMTOR4 LDAF1 LEF1 LENG8 LILRA2 LILRB1 LIM2 LIMD1 LIMS1 LIMS3 LIN9 LIPG LIPH LMNB1 LMO3 LMO4 LMO7 LPAR2 LPIN1 LRRC28 LRRFIP1 LSM8 LST1 LUC7L LUC7L2 LYSMD2 MACF1 MAP7D2 MAP7D3 MAPK6 MAPKBP1 MAPRE2 MBP MCF2L MCM9 MDC1 MDM4 MED11 MED15 MED27 MEF2B MELTF METTL13 METTL6 MFGE8 MGST3 MICALL1 MIEF1 MLLT3 MMD MMP15 MMP7 MMP9 MOAP1 MPP1 MRPL17 MRPL43 MRPS25 MSL3 MSTO1 MSX1 MTERF1 MTERF4 MTHFD2 MTTP MYSM1 MZB1 NABP1 NBDY NCAPG NCAPG2 NDC80 NEDD9 NEU3 NEURL2 NFAM1 NFIL3 NFRKB NFXL1 NGLY1 NID1 NIPAL2 NKRF NKTR NME3 NOL4L NPIPA1 NPIPB3 NPIPB4 NPW NQO2 NRN1 NSD2 NSFL1C NSUN5 NT5DC2 NTRK2 NUDCD3 NUDT2 NUF2 NXN NXT2 OARD1 OBSCN OCRL OR10H5 OR2T10 ORAI3 OXTR P2RY1 PABPC4 PARD3 PBX2 PCCB PCDHGC3 PCGF3 PCTP PCYT1A PDE3B PDE4B PDE6G PDE9A PDLIM2 PDLIM5 PDPR PDZD8 PEX26 PFN2 PGAM5 PGM3 PHC3 PHLDA1 PHLPP1 PHTF2 PI4KB PIGZ PILRB PKIA PLAG1 PLD1 PLEKHJ1 PLK4 PMFBP1 PNPLA4 POLD4 POLM POLQ POLR2J3 POM121 POM121C POMP POMZP3 PPIA PPIE PPIH PPIP5K1 PPP1R12B PPP4R2 PRDM1 PRDM15 PREB PRKAG2 PRKCA PRLR PRP4K PRPF3 PRPF38B PSMG2 PSTPIP2 PTPRK PXMP4 PYCR2 PYROXD1 R3HCC1L RAB11A RAB11FIP1 RAB15 RAB38 RAB8B RAB9A RABGAP1L RAD1 RAD18 RALGPS2 RANGRF RAP1B RASA2 RASSF4 RBAK RBAK-RBAKDN RBL1 RBM33 RBM6 RCBTB1 RER1 RETREG1 REV1 RFLNB RFXANK RGS3 RHOB RHOBTB2 RHOC RING1 RNPC3 ROBO1 RPL18A RPL8 RRAGA RREB1 RTF2 RUBCN RUBCNL RXRB SASH3 SASS6 SCNN1B SDF2L1 SDHA SDHAF3 SEC13 SEC22A SEC31B SEMA7A SERINC2 SERPINA1 SETD5 SETDB1 SFI1 SFPQ SGK3 SGMS1 SH2B2 SH3BP5 SH3GL1 SH3YL1 SHC1 SIDT2 SIGLEC15 SIK2 SIK3 SIPA1L3 SIRPA SLAIN1 SLC15A2 SLC1A1 SLC25A11 SLC25A15 SLC2A13 SLC32A1 SLC35D2 SLC41A1 SLC8A3 SLCO4A1 SLCO5A1 SMG5 SMU1 SNAP29 SNRNP48 SNRNP70 SNX10 SNX12 SORL1 SOS1 SOS2 SOX9 SP140L SPATA13 SPATS2L SPICE1 SPINT1 SPN SPRY1 SPRY2 SPTLC2 SRGAP2 SRGAP2C SRGN SRXN1 ST6GALNAC4 STARD13 STK3 STMP1 SUB1 SUN1 SUSD3 SYAP1 SYNE1 SYNJ2BP SYNM SZT2 TAF10 TAF8 TASL TAX1BP3 TBC1D9 TCEAL4 TCF19 TCFL5 TCN2 TEC TENT5C TEP1 TGM5 THAP5 THOC1 THOC3 TJAP1 TLK1 TMEM204 TMEM214 TMEM268 TMEM41A TMF1 TMOD2 TMOD3 TMSB4X TMX4 TNFAIP2 TNFRSF13C TNFRSF9 TNFSF13B TOM1L1 TOP6BL TP73 TPCN2 TPST1 TRABD TRAM2 TRAP1 TRIM68 TRIQK TRMT13 TRO TROAP TRPS1 TRPV2 TSLIG1 TSPAN15 TTC38 TTF2 TTYH2 TXNRD2 TYMP TYW1 UAP1 UBE2J1 UBL3 UBN2 UBR4 UCHL1 UNC119 UPB1 UPP1 UROS USP18 USP21 USP24 USP9X VCAN VCL VIM VPS13D VPS26C VPS33B VPS8 VSTM4 WDFY4 WDR33 WDR53 WDR6 WNT10A XPNPEP2 XRCC2 YBX3 YPEL2 ZBTB18 ZBTB26 ZBTB38 ZBTB40 ZBTB49 ZC3H12C ZC4H2 ZEB2 ZER1 ZG16B ZGRF1 ZMAT5 ZMIZ2 ZNF142 ZNF174 ZNF175 ZNF32 ZNF324 ZNF326 ZNF33A ZNF33B ZNF585B ZNF638 ZNF655 ZNF672 ZNF76 ZNF772 ZNRF2 ZSCAN2

Column: 40478_2017_424_MOESM2_ESM.xlsx-Table_S4-Genes_carrying_variants_significantly_associated_with_risk_of_ALS_by_GWAS
Genes (60): ABCA3 AGRN AMT APOC1 APOC2 APOE ASB10 BBS1 CARD9 CDH15 CDT1 CHEK2 CHRNA4 COL18A1 COL5A2 COL6A1 COMT CPAP ELAC2 EPHA2 FGFR3 GRN HERC2 HLA-DQA2 HLA-DQB1 IDUA IGF1 LAMA2 LAMC3 LDB3 MAGEL2 MAMDC4 MTHFR MYO15A NDUFAF5 NLRC3 NOTCH1 NPPA OCA2 ODAD2 PIK3R2 RECQL4 RFX6 ROM1 SCN4A SLC26A1 SLC37A4 ST8SIA6 STK11 SYNRG TBC1D24 TCAP TCOF1 TMEM82 TNIK TPMT TSC2 TTN ZFP57 ZNF469

Column: 40478_2017_424_MOESM2_ESM.xlsx-Table_S5-Network_27_with_associated_genes_added_using_GeneMANIA_with_cell-specific_gene_expression
Genes (76): AIF1 APOC1 APOE AQP1 AQP4 ARID2 ARID4B ATP5MC2 ATP8B4 BBOX1 C1QA C1QB C3AR1 CAMSAP1 CD14 CD163 CEBPD COLGALT1 CPED1 CSF1R DACT1 DCN DDR2 EDA EDNRB ENTR1 FCER1G FCGR2A FCGR3B FLNC G2E3 GLIPR1 GON4L HAUS8 HCK HSPA6 IGSF6 IKZF1 ITGB2 KLF12 LILRA2 LILRB2 LST1 LY75 MAFB MNDA MS4A4A MS4A6A NKAIN4 NLRC4 PARP3 PCDHGA9 PGM2 PHTF2 PHYHD1 PMP2 RBBP6 RNASE7 RNF213 ROPN1 SCIN SERPINA3 SLC40A1 SRPX SSH2 THBD TLR2 TMEM221 TMX1 TREM2 TRPV4 TYROBP VSIG4 YWHAZ ZNF333 ZNF395

Column: 40478_2017_424_MOESM2_ESM.xlsx-Table_S6-Genes_able_to_differentiate_lymphoblasotid_cells_from_patients_with_rapid_and_slowly_progressive_disease_identified_by_logistic_regression
Genes (15): ARID4B CAMSAP1 CEBPD FCER1G GLIPR1 GON4L IKZF1 ITGB2 KLF12 LILRA2 LST1 MNDA PHTF2 RNF213 TYROBP

Column: 40478_2017_424_MOESM2_ESM.xlsx-Table_S6-Unnamed_1
Genes (20): APOE ARID2 C1QA CEBPD CSF1R DDR2 ITGB2 LILRA2 LILRB2 NKAIN4 PGM2 PHYHD1 ROPN1 SSH2 THBD TMEM221 TMX1 YWHAZ ZNF333 ZNF395

Column: 40478_2017_424_MOESM2_ESM.xlsx-Table_S7-Genetic_determinants_of_CSF_Soluble_TREM2_Concentration
Genes (62): ABCC4 ABCC5 ABI2 ACSM6 ADAMTS6 ANKRD24 AP2B1 ARID1B ATG4C ATP12A C16orf82 CAV2 CCDC59 CCL25 CDH2 CNDP2 DMP1 DOCK8 ERCC4 EXT2 GALNT18 GPC6 IL6 LIN28A LINGO2 LIPM LUZP2 MAP4K4 MRPL46 MS4A4A MS4A6A MS4A6E NKAIN3 NRG3 NRXN3 NUB1 NUF2 PADI6 PANK3 PHF2 PITPNC1 POMGNT2 SLC25A24 SLC37A2 SLC8A2 SORBS1 SOX14 SPAAR SPINK1 SUGCT TM2D3 TMEM132D TMX1 TNFSF11 TNS3 TVP23C VSX1 WDR25 WWOX ZC3H18 ZNF133 ZNF429

Column: 40478_2017_424_MOESM2_ESM.xlsx-Table_S8-Genes_carrying_variants_significantly_associated_with_risk_of_Alzheimer_s_disease_by_GWAS
Genes (57): ABCA7 ANKRD55 APOC1 APOC4 APOE BCAM BCAS3 BCHE BCL3 BIN1 BZW2 CACNA1G CASS4 CD2AP CD33 CEACAM16 CELF1 CLMN CLU CR1 CTNNA2 CYP27C1 EDAR EED FERMT2 FOXP4 GAB2 GLIS3 GPR141 HLA-DQA1 HLA-DRB1 INPP5D MEF2C MS4A2 MS4A4A MS4A6A MTHFD1L MYO16 NCR2 NECTIN2 NME8 PDE7B PICALM PPP1R37 PTK2B RBBP6 SCARA3 SLC24A4 SORL1 SPON1 TGM6 TNRC6A TOMM40 TREM2 ZBBX ZCWPW1 ZNF292
